Source: Rummagene, which extracts columns of genes from supplementary tables. Genes are given as human symbols even where the study used another organism, and not in the table's order.

Genes (1120): PDZK1IP1, STARD13, FCRLA, LY86, ADK, ARHGAP6, MAP1A, S100Z, CRISPLD2, PDGFA, PCDHGA7, PPP2R2B, TPPP3, FMN1, FAM20A, HOPX, PRICKLE1, UBE2D1, TPX2, LTA4H, CXCR4, TMEM156, SLC6A3, CD44, SLC43A2, LDHB, AFF3, GPAT3, MITF, CENPU, CLIC3, CCR9, ATG7, IFI44L, MERTK, SDC2, MAGI2, APOBEC3A, SPIB, MCL1, SESTD1, SH3RF1, NFIA, SHROOM3, RNASE1, DMXL2, OAZ1, LSP1, LY6G6F, TYRO3, SOX4, MACROD2, MT2A, SERPINE1, COTL1, FCGR3A, DPH6, LGALS3, COBLL1, IGF2BP2, EGFL7, S100A12, DNAJC5B, GLI3, DENND5A, NAALADL2, CARD11, ZFP36L2, DAPK1, TAGLN2, CYP27A1, ARHGAP15, PRG2, CA3, PHACTR1, ID3, GALNTL6, IL13RA1, CCR6, FCGR1A, IFNG, IL3RA, CNFN, MYOF, AREG, CCL3, SDK1, GADD45A, CYFIP1, PIP5K1B, COXFA4L3, CMIP, FCHSD2, LILRB1, FNDC3B, TMEM178B, GNG7, CTSB, IRF4, ZFHX3, FXYD2, ACSL1, EPB41L2, BRIP1, SYNGR1, LILRB2, RNLS, DRD4, KLRF1, PRR16, GIMAP7, ID1, SGK1, SYTL3, BCL11B, FMNL2, DKK2, CCSER1, ZNF704, NTM, KCNK13, HS3ST3A1, PTPRCAP, FPR3, UBE2C, ABCB9, NFKBIA, C5AR2, DUSP2, ZBTB16, CDKN3, ITGA2B, CXCL13, TNFRSF21, PTPRS, PPP4R4, KYNU, MCM4, SH2D1B, TKT, SLC25A37, VMO1, MATK, CD79A, BLK, PDGFD, NRG1, ESR1, KLRC1, CPM, RGL1, MT-ATP6, CCL5, SPRED1, CENPF, CD93, STEAP4, P2RX5, HERC5, NRGN, APOC1, ZSWIM6, KIRREL3, CD36, GALNT14, PAK1, RCAN3, NCAPG, NID1, F2R, CUX2, ID2, MYADM, TIMP2, FILIP1L, CDC42BPA, TNFRSF1B, KDM1B, JDP2, PTPRE, SNED1, HIPK4, CENPM, MAD2L1, KCNMA1, TBL1X, NEDD4L, JUND, IL7R, ANK2, ACTN1, EMID1, SYT1, ITSN1, HES4, IRF8, ST3GAL6, IFI30, FNIP2, PLEKHO1, ACER3, ADM, OGFRL1, SIPA1L1, ACTG1, INPP5A, TIAM1, KCNQ5, CPA6, COCH, GAPT, LGR4, RSPO2, ITGB2, NUSAP1, NPHS1, PHEX, CRIP2, EFHD2, IRF1, ESAM, PRDX1, RGS18, KIR3DL1, PTGIR, CXCR3, SGMS2, SOCS3, THEMIS, XKR4, SCGB3A1, LILRB3, TUBB1, ZFAT, FCGR2A, CXCL3, ABCA9, MS4A4A, TNFRSF4, SCN1B, ARHGEF40, IFIT1, CDCA8, CDCA5, SKA3, CYBB, ADIRF, CD19, SPARC, UBE2S, ADGRE1, C19orf84, SIGLEC7, MT-CYB, MT-ND3, SCN9A, KCNK6, MELK, IRS2, SERPINB2, GPM6A, SPECC1, SLC11A1, GBP1, AIM2, KHDRBS2, NEXN, SULT1A1, INPP4B, IER3, DLG2, DLGAP5, RNASE2, NR4A2, MYC, PPM1E, LAMP5, HACD1, CR1, CMSS1, TTN, SCT, BCL2A1, PASK, KIFC1, STK3, ZNF80, RHOBTB3, AKAP19, VSIR, MARCO, SLC4A1, ADGRB3, KCNK17, DMD, KLRC4, TLE5, HLA-C, SMCO4, PAG1, RANBP17, NPIPB6, FGF18, MT-CO3, MT1E, KLF2, UBASH3B, IL1B, TXNIP, HES1, PTGDR, HPGD, CENPA, PKHD1L1, WWC2, PLXNC1, RUNX2, MPP1, FHIT, ADAM19, MYO1E, CLNK, CERS6, NAPSA, RAB27B, CYP7B1, EPB41L4A, NCAM1, LINGO2, RBMS3, TLR4, TNFAIP3, MYO1D, PLAGL1, P2RY6, GZMA, TLE1, CKAP4, FKBP1A, HLA-DOB, PRSS57, RCOR1, JAZF1, PELI1, PTPN13, ZNF804A, PRKCA, MEIKIN, RHEX, GUCY2C, EBF1, FCRL5, BCL2, SNCG, GTSE1, PTMS, MAFB, ZC3H12B, APBA1, ARID3A, CAMK2D, CD4, FCRL2, RNF144B, NCR3, SLC7A11, SIRPB1, HOXA9, EOMES, HLA-DQB1, MGAM, CACNB4, CLEC10A, KIR2DL4, CPPED1, MPEG1, ENKUR, THRB, ALCAM, ANO6, TK1, ZNF331, CD247, ACSM3, CCNE1, CAMK4, BLNK, MTSS1, IFIT3, MGST1, AGAP1, COL24A1, UHRF1, ESCO2, SIGLEC10, BUB1B, ASPM, EGR2, CRX, TSC22D1, LIMCH1, LAYN, ALDH2, HMOX1, MCM7, CXXC5, UTS2, TNFAIP2, ZP3, LILRA6, LGALSL, CDT1, PYCARD, LAG3, AP1S2, ICAM1, DDIT4, NUMB, HBA1, ATP2B1, KLRC3, CES1, PLAUR, TFEC, CPE, GAS7, SLC44A1, PKIB, PACSIN1, NIBAN3, RGS13, GNG4, PLEKHG1, CTSD, SEC11C, ADAMTS17, CD38, SUGCT, SNX22, RORB, THBS1, CDO1, CDA, CTSG, SORCS3, SPEF1, AHR, HLA-DPB1, STPG2, GPRC5B, DENND5B, SLC14A1, ME1, BUB1, SAMD12, LAIR2, TLR2, CCIN, CDC42EP3, HSP90AB1, MACC1, RRM2, BICC1, PZP, PRKAR2B, FRY, CLEC12A, GPC6, DTHD1, RFX2, KIR3DL2, TMEM176A, C1QB, MAF, PHACTR2, ZWINT, DYSF, RNF24, ASGR1, LRRD1, OLFM1, TET2, MCTP2, SLC7A7, JAML, ENHO, MT-CO2, RP1L1, JUN, COLQ, MT-ND4L, ADGRE2, MAL, CXCL2, FGR, CYP1B1, IGSF3, CXCL1, AKR1C3, FANK1, ARHGAP42, SMIM22, STAT4, CPVL, MLXIPL, IFI27, COL4A3, TALDO1, POU2AF1, LRTM3, MAP3K7CL, TOP2A, ETS1, PLA2G4A, RAB32, PGRMC1, PNOC, ABCA1, CNTNAP2, CLCN4, PKM, SCLT1, TSPAN13, C8G, CHI3L2, TRPS1, GEN1, BID, GNS, PTK2, GGA2, SEMA3A, CSGALNACT1, SBF2, ADAM28, RETN, SELP, PELI2, CAV2, LEF1, UST, CARMIL1, GNLY, CMTM8, PECAM1, NEIL1, CREB3L3, ARHGEF28, CDK14, CD79B, EMP3, IL7, CYTL1, PPP1R17, KIF13A, NCF2, IER2, TMTC1, CHODL, QPCT, LCN8, ARL4C, ATP6V1A, CKS1B, SELENOP, ABCB1, CFD, FANCC, LYPD2, RIN2, DTNA, APBA2, GAB1, TEX9, NPC2, CCNB1, HIF1A, CLU, MYBL1, NCKAP5, SH2D2A, HLA-DRB5, FAAH2, FCRL1, FCER1A, CHAD, CSF3R, DOCK3, HMGN2, CTLA4, SOX5, TM4SF19, NIBAN1, PRAG1, STMN1, GLUL, PF4, TMTC2, HSPD1, RPS26, TPRG1, IFNGR2, HMGB1, LPCAT2, CCR7, DUSP6, MAP3K8, SYTL2, AP1S3, TREML1, SSR4, AUTS2, APLP2, CHMP4C, TAFA2, S100P, CEP55, SEZ6L, APMAP, SGO1, DNMBP, MT-CO1, SPOCK3, PRKN, ANXA1, ANPEP, NFATC1, TOX2, HLA-DMB, GNB4, SLC31A2, SERPINA1, SMC4, UBE2E2, IFITM3, LHFPL6, TXN, E2F1, KIF11, CORO2B, HTR7, NHSL1, MGLL, GZMH, DGKG, B4GALNT2, VSIG4, NCAPG2, IFITM1, RASGRF2, NUF2, IL2RA, PTAFR, CAMK1, CCNG2, SIRPA, RAB11FIP1, GINS2, ZNF521, ARPC2, HMMR, MXD1, IL10, ZC4H2, MED12L, CENPE, UBE2T, GLCCI1, CD14, CD9, BEX1, PLPP5, MED13L, PLAC8, CCR10, SLCO4A1, SESN3, SIPA1L3, SERINC5, TP63, WDFY3, SAMSN1, TMEM176B, NFKBIZ, TGFBI, PDE4B, PPIB, ERVW-1, RASD1, EPHB1, MRC1, RASSF4, CDS1, SNX30, HLA-DQA2, PTGDS, DPYSL2, RANBP1, MSR1, KLRK1, DNM3, NCAM2, CLIC2, TNNT1, MB21D2, CCNB2, SASH1, LMNA, CD68, S100A9, CST7, MN1, RNF157, CENPP, TPD52, COL6A2, LRRK2, PTX3, HRH2, TIMP1, FABP5, FOXO3, KIF21A, AKAP6, IFI6, PPBP, FCRL3, MAML2, FOXP1, RTN1, TREM1, LRP1B, CD1C, TMEM40, RAMP1, DSCAML1, TSPO, PGM5, KLRB1, VNN1, ADGRG3, FPR1, HELLS, ZFAND5, KLF4, CD69, SORT1, EPB41L3, NRXN1, LARGE1, NR4A1, EPS8, STX11, CD22, MBOAT2, CD1E, MBNL1, TIPE3, ZNF683, CHN1, SAMD3, LIMS1, TCF7, SLC2A3, RETREG1, AURKA, BACH2, KLRG1, HAVCR2, FCN1, SLC2A5, MICAL2, JSRP1, GPC4, EEF2, BCL7A, EFNA5, SWAP70, EAF2, TENT5C, PYGL, STXBP2, NCOA4, BFSP2, A2M, ADGRA3, VCAN, RGCC, C5AR1, MYO1F, IL1R2, RAB3C, IFIT2, RBP7, RAB31, RASAL2, MEGF9, LRRC25, DAB1, RAD51, STIL, PTGS2, DAAM1, CALM1, CD8A, GMPR, NETO1, NCOR2, RBBP8, CD300E, RXRA, XCL2, WDFY2, THSD7A, TROAP, ARMC7, IL17C, PPARG, PPM1L, ITM2A, SYN3, PAX5, FOLR3, ANKS1B, RPS4Y1, POLQ, S100A8, NCS1, RASGEF1B, RALGPS2, CHST15, CCNA2, NAAA, ACP5, CDCA7, SH3BP4, LCN2, CMTM5, ANK3, LILRA5, ASAH1, PPP1R15A, KCNK10, CDKN1C, CAVIN2, F5, PLPP3, SLC35F3, RGS1, ST18, C12orf57, ISG20, KRT86, TBX21, ABCC3, PTGER3, PKMYT1, ETV5, ADGRG1, TNFAIP6, LPL, NACC2, TUBA1A, JCHAIN, PALD1, PDLIM1, BIRC3, PDE3A, CDHR4, CNRIP1, TEX14, MAML3, C9orf72, RUBCNL, SYTL5, SLCO4C1, OSBPL10, MSLN, FCAR, TMEM163, RUFY1, LY96, CTSW, GADD45G, SNX10, KCNH8, WWOX, PDE3B, C1QA, NPW, BIRC5, ZNF385A, FGD4, HMGB2, JAM3, IKZF2, SLC24A4, NCF1, SNX8, COL19A1, EPSTI1, EIF5AL1, MT1H, DST, RGS7, VIM, RRAD, CTNND1, ITGAM, MAPKAPK3, IRAK3, SH3RF3, MCM2, NAP1L1, ZNRF3, PRKCH, TSHR, CD7, NEGR1, MYOM2, CYP46A1, MOB3B, PRKCE, ALOX5, FLVCR2, JADE3, SETBP1, AGBL4, TPM2, BRI3, PLAAT2, RASGRP3, CACNA2D3, MEF2C, DACH1, PF4V1, LILRB4, FOS, CKS2, GZMB, PRSS23, TGFBR3, SYCP2L, SLC24A3, MS4A4E, SYK, ILDR2, SPX, ADORA1, SLCO3A1, ZMYND10, YBX1, ST8SIA6, RAD51AP1, TPTE2, IL32, AQP10, PILRA, VAMP5, CARD16, SH3BP2, TIGIT, INSL6, KNL1, C1orf54, OSBP2, NKG7, PLBD1, MEIS1, GABARAP, SULF2, ETV6, TOX, KLF6, P2RY14, BACH1, CKB, OLR1, GCA, C12orf75, B3GNT7, RHOB, MT-ND1, ABTB2, PLXDC2, E2F5, OSBPL11, LILRA1, HOXA7, TCF7L2, HCK, EGR1, PAM, HBD, NMUR1, MCC, KANK1, NEBL, TCF4, IL2RG, PDE4D, BMP6, CD83, MCEMP1, PPP1R14A, AURKB, TYMP, PLCL1, DLGAP1, CLEC4C, CREG1, CD99, PROC, SEL1L3, LCP1, P3H2, AGFG1, PCDH9, ZNF98, BATF3, NCALD, ENTPD1, MAP7D2, CRTAP, GMNN, AIRE, AK5, TIMD4, PGD, C19orf38, SNX9, CXCL10, HINT1, PMAIP1, PPM1F, LILRA2, ITGA9, SDK2, SVIL, ABCA6, AOAH, PPP1R14B, DUT, DSC2, KIF15, TRIB1, PCSK5, DLEU7, ST8SIA1, CLEC1B, MAGI3, SPI1, STRBP, CD40, L3MBTL4, CPNE5, NELL2, PARM1, DIAPH3, CORO1C, ATP8B4, SMPD3, GREM2, EDA, EVI2A, L1TD1, ABLIM1, RUSC2, PTPRM, CCL4L2, DERL3, LRP1, TBXAS1, CTSL, PADI4, DEPDC1B, TMEM170B, ARID5B, ACVR2A, EREG, KLK1, ROR1, TRAT1, CRIP1, PKIG, CLIP2, CPED1, PCNA, BLVRB, NOTCH2, SEPTIN5, SCD5, KAZN, ARMH1, TMEM51, FBXO43, SLC4A4, GASK1B, CD200, TUBB, HVCN1, RAC2, GAB2, STAT1, IGFBP7, CDC45, PRF1, C1orf21, HTR1F, ATP11A, PCDHGB6, PRLR, EMP1, MAP3K1, MMD, CLDN4, SHCBP1, CPA5, ARHGAP26, RBPJ
Column: mmc3.xlsx-19-DC2_vsSCs-Unnamed_1

Genes (993): MCM7, TSPAN13, PPM1E, CD72, DOCK4, CD3E, HVCN1, SIGLEC7, PYHIN1, SERPINF1, IFITM1, NUMB, MT-ND6, IGLL1, CLU, KIR3DL1, SPARC, GLCCI1, KCNMA1, SESTD1, DYSF, TNFRSF18, PAPSS2, SOX5, MND1, NT5C3A, PTTG1, FN1, HTR7, CTNND1, TOP2A, FMN1, HSPA5, CAPG, EIF5AL1, IRS2, PLSCR1, UBE2E2, FCRL6, RRM2, GGA2, NCAPG2, BOK, MS4A6A, CRISPLD2, CLDN4, PVALB, ZMYND10, SDK1, TNFAIP3, GSTO1, CD1E, ABCA6, IFI44L, CLEC4E, HCST, CDS1, SYTL5, STX11, SLC24A3, POU2F2, PTGER3, HOXA9, TXN, PRSS57, PMAIP1, ST18, DGKG, BCL11A, SH2D1B, FGD2, CXCR4, TREML1, SORT1, GSTP1, RUSC2, CRIP2, SIPA1L1, CDK1, TRIB1, AURKB, RBBP8, MATK, CMIP, ACP5, ASGR1, SNED1, HNMT, NFKBIA, NHSL1, NME1, C1QA, SLC6A3, RAB11FIP1, ANTXR2, EGFL7, COL6A2, PLEKHG1, SH3RF3, MEGF9, DAPP1, COL24A1, IRF8, TRIM58, CD163, CMTM5, C1QC, VNN1, HSPD1, KIF15, GLT1D1, CD79A, DUT, MCL1, CDKN3, NACC2, PPM1L, RNASET2, NFE2, TNFSF10, YWHAH, MPP1, AKR1C3, DNAJB1, SMIM22, MED12L, EMILIN2, EGR2, FPR3, PCDH9, CNTNAP2, RBPJ, DIAPH3, TNFRSF13C, ETS1, SCIMP, C1QB, SPTLC2, PTAFR, BICC1, TTYH3, CD14, THBS1, HMGB1, SLC2A3, C1orf21, PLPP5, LRRK2, ADAM12, EPB41L2, CNRIP1, SASH1, RAB31, ESAM, RPS4Y1, TTC28, SWAP70, NAMPT, LRMDA, CCNG2, GADD45G, FILIP1L, APOBEC3A, FPR1, EVI2A, LDLRAD3, JDP2, CD33, AGBL4, FBP1, C8G, ANO6, SMC2, DSCAML1, DSC2, G0S2, RAD51, FLT3, IL2RG, NMUR1, FNIP2, PLXNB2, PPA1, CES1, S100B, TMEM51, GZMM, ADGRA3, NRIP1, JSRP1, UHRF1, LGALSL, IL10, EVI5, MSANTD1, CX3CR1, BAZ2B, DPYD, RGS2, SVIL, ACY3, RPL23, HDC, NEBL, ATP11A, NCOR2, ALDH2, SH3RF1, MCEMP1, HSP90B1, ANKRD9, ADAM19, NCF1, MT-ND5, RCOR1, CXXC5, GBP1, CPNE8, AK5, FKBP11, FCRL2, MYL4, APP, TNFAIP2, AQP9, CDHR4, NKG7, CXCL3, LYAR, PTPRCAP, LMNA, TIMP2, C19orf33, ANK2, CXCL2, HLA-DQB1, NCS1, ARHGAP24, HLA-DOB, DACH1, B3GNT7, LY96, SULF2, PLEKHO1, BLVRB, S100P, IFIT1, WDFY4, KCNJ10, F13A1, JCHAIN, HBA2, SUGCT, CA2, ALOX5, CST7, SEZ6L, STMN1, BASP1, ADGRE2, IFNG, SCGB3A1, PIP5K1B, TPM2, PRLR, MYBL1, CENPA, ASAP1, XCL2, TMEM176B, FCGR2A, AIM2, KIF13A, UST, ASGR2, NCAM1, GAPT, TM4SF19, RASD1, ZBTB16, ATP6V1A, NEGR1, ARHGAP42, ANKS1B, CYP27A1, STK3, NR4A1, PDE4B, SLC7A7, MXD1, BACH2, IFIT3, MN1, CR1, EPB41L3, ARID5B, PTPN13, SEC11C, ILDR2, CD86, EMP1, PLAGL1, PLXDC2, SORCS3, ETV5, PRKCA, LACTB, DLG2, RGS18, NRGN, TPX2, PELI2, MAP3K8, PTK2, HIP1, TFEC, NEXN, MYC, RASGEF1B, FCRL5, NCR3, E2F1, LTB, KLRC2, INPP5A, TBC1D9, ATF5, CCR1, TMTC1, PAX5, ADORA1, KLF10, CCR7, P2RY6, NPIPA3, CLEC4A, SH3BP2, RASSF4, ZFP36, GP9, GPR155, SGK1, SDC2, CD55, GCA, RHEX, RGCC, PPP1R14B, CARMIL1, SPEF1, S100Z, CD68, PPP1R17, ADAM28, S100A8, IGSF3, ZP3, GPRC5B, BTG2, CEP78, MZB1, SLC2A5, INSR, HRK, SOX4, HLA-DRB5, CLSPN, CPVL, VSIG4, GNAQ, SNX22, TMTC2, IER3, CD8B, NAALADL2, RILPL2, MITF, STPG2, HDAC9, AOAH, GRK3, SNX8, SRGAP1, RASL11B, RAMP1, CTSH, TIPE3, MEIS1, LARGE1, CPNE5, LDLRAD4, LIMS1, IL32, TEX14, SLC4A1, MAP3K20, LIMCH1, ENHO, ADA2, CENPW, PRG2, RETN, ARRB1, ICAM1, RASAL2, MAL, HELLS, SHTN1, HINT1, EAF2, DOCK3, ZSWIM6, ARHGEF40, BST1, SOCS3, TTC38, AURKA, ADIRF, DUSP2, LAIR2, KIFC1, LAG3, SFTPB, THRB, MNDA, DNMBP, SLC35F3, POLQ, ARID3A, BCAS1, PDGFA, FCRL1, ATF3, GAB2, SIRPB1, JAM3, CXCL8, CCDC88A, P2RY13, RORA, FCER1A, HERC5, CKS2, SLC25A39, MYO1D, P3H2, NPM1, NR4A2, ITGAM, SCN9A, CD7, PPM1F, IGSF6, FUT7, ZNF98, LILRA6, CD96, GNG4, TMEM176A, RNASE2, BACH1, PLA2G4A, CACNA2D3, EREG, BMP6, FAM20A, ITGA9, LILRA4, TENT5C, KYNU, CD52, PID1, SERINC5, CSGALNACT1, CD4, CCDC50, CCL4L2, C9orf72, MAML2, KLRB1, IL1R2, RGS7, SNX30, PIF1, TGFBI, LDHB, ADM, ATP8B4, CDT1, ZNF438, UBE2T, CCL4, KLF4, CMC1, RGS1, PF4V1, SH3BP4, RTN3, NCAPG, IFI6, LAP3, NIBAN1, MEF2C, EBF1, RETREG1, TRPS1, ABCC3, COL26A1, GAB1, SULT1A1, FABP5, PRKN, CD9, MS4A1, CD247, ISG20, HBG2, CYFIP1, ZNF703, RIN2, VMP1, CTTN, DEPDC1B, PCNA, SMPD3, ACRBP, ASCL2, ISG15, LHFPL6, GZMK, EDA, BLK, ZNF704, MAML3, ZMIZ1, TIAM1, NEFL, IRF4, SIRPA, ST6GALNAC3, LILRA2, GMPR, KCNK7, ASB11, HLA-DMB, HBQ1, GNG3, SPON2, NOSIP, CYBB, HPGD, ALCAM, CRTAM, LRP12, VCAN, CCNB1, DTNA, L3MBTL4, BEX1, HMGN2, ITSN1, C5AR2, ZC4H2, SETBP1, CLIP2, CD300E, ACSL1, KANK1, CERS6, ZNF385A, C12orf57, TBC1D8, LCN2, FOXO3, SLC40A1, HRH2, DDIT4, LY86, MGST1, CHST15, CPED1, SLC22A15, PGRMC1, TK1, PHACTR1, HIF1A, GNB4, HBD, ZNF804A, CTSW, CALHM1, RAD51AP1, AFF3, CDCA5, SYNM, ID2, TOX2, C19orf84, IGFBP7, NRG1, DMXL2, ST8SIA6, NCAM2, ARHGAP15, TBL1X, ANXA5, STAT1, PSTPIP2, CENPU, PPP1R14A, SLCO4C1, NCOA4, MMRN2, LILRB3, ARMH1, PPARG, PLXNC1, SLCO3A1, MYO1F, SLC4A4, PCYT1B, S100A12, UBE2D1, MYOM2, BIRC3, CLDN11, DENND1A, PELI1, JUN, ATG7, TNFAIP6, PDGFD, IL7R, DLEU7, UBE2J1, CKS1B, RBM47, SPX, SLC16A12, MBOAT7, CA3, KLRD1, CTBP2, GMNN, CD36, HLA-DQA2, FOSB, IFIT2, ALDH1A1, GNS, CSTA, TPPP3, FGD4, MERTK, CDKN1C, PLA2G7, CCNB2, RAB32, EGF, CREB3L3, IRF7, INSL6, CAMK2D, SAMD4A, RNF157, GPAT3, RNASE1, CD8A, PCLAF, TBX21, RAB27B, FXYD2, SMIM5, AGAP1, CD70, HLA-DMA, PBK, RTN1, SESN3, CYP1B1, PALD1, MYADM, MYL9, CENPE, AKAP6, NELL2, BCL7A, GADD45A, CA8, GASK1B, VAMP5, FRMD4B, HACD1, NAIP, APBA1, TPRG1, MPEG1, UTS2, MED13L, MCTP2, JUND, PTGS2, PAK1, RNASE6, P2RX5, C12orf75, RUFY1, PDLIM1, CDCA8, SBF2, IL17RA, APOC1, SYNGR1, ITGA2B, PLBD1, JARID2, VMO1, OLR1, ID3, GPM6A, ACER3, PRSS23, CD69, PASK, IL13RA1, HMGB3, RNF24, TGFBR3, SELENOP, RANBP1, SAMSN1, RANBP17, MYOF, CDKN1A, NCALD, SLCO4A1, RFX2, GZMB, MMD, JAK2, PDE4D, ITM2C, PTPRE, KCNK13, CAMK1, TREM1, BEX3, AHR, TSHR, MAP3K7CL, HOPX, JAZF1, CSF2RA, UNC13C, KLRC1, SCN1B, SYTL3, SMC4, BCL6, CCL3, MARCKS, CD34, TMEM40, MB21D2, RNLS, HBB, TAGLN2, ADGRE1, CPM, JADE3, RAC1, QKI, SKA3, CORO1C, CKAP4, CREB5, RP1L1, HES1, PATJ, CRTAP, EPSTI1, KIF11, KIF14, PLAUR, HMGB2, APOO, E2F2, CSF3R, IKZF2, PHACTR2, TTN, SYK, RXRA, NCOA3, PKIB, KIF23, CEP112, ITM2A, DHFR, AGFG1, CDC42EP3, PLCL1, CUX2, CAVIN2, IL1B, GALNTL6, KDM1B, CHI3L2, ANPEP, SLC14A1, FCHSD2, MCM2, PADI4, FMNL2, GLUL, CMTM8, ABCB9, ZNF106, YBX3, ABTB2, CDA, APLP2, AP1S2, GPR183, KHDRBS2, LILRB4, IL2RB, KLRK1, CFP, LGR4, NIBAN3, TIGIT, MX1, MGAM, TMEM170B, FNDC3B, CXCL13, HMGA1, SLC4A10, TENT5A, BNC2, ETS2, EGR1, STEAP4, MSLN, TNFRSF4, SMCO4, DNM3, SLC25A37, ETV6, KCTD12, CREG1, CCR6, GZMA, PPP1R15A, IL3RA, EFNA5, CDC42BPA, SLC44A1, IER2, FGFBP2, GADD45B, HAVCR2, LDB2, ZNF331, RALGPS2, ST3GAL6, DMD, CYSLTR1, KIRREL3, MT-CYB, PNOC, DAB1, LGALS2, NUP214, EPHB1, FCAR, ARL4C, QPCT, KCNH8, LRP1, HIPK4, RCAN3, FRMD3, KLRC4, GNG11, CHN1, RBP7, FAAH2, CDCA7, PDE7B, SAMHD1, DSE, SEMA3A, PTGDS, DPYSL2, FCRL3, TLE5, GIMAP7, MICAL2, FCGR3B, COLQ, KLRC3, ABHD12B, RBFOX2, SYCP2L, CMSS1, MBOAT2, TLR4, NLRP3, SYTL2, ZFP36L1, ABCB1, SELP, ANXA3, SELL, ZFHX3, ADK, A2M, ID1, TUBB1, EEF1G, ENKUR, CLEC12A, PLD4, ZNF521, TAFA2, CLDN5, RPS29, HMMR, MT-ATP8, PDZK1IP1, KLF2, NCKAP5, F2R, MTSS1, SERPINE1, TALDO1, MOB3B, TPD52, DPH6, OTOF, CD3G, WDFY2, MCTP1, PDE3B, CATSPER1, TNFSF13B, ATP2B1, PTCRA, NEIL1, DAAM1, ARHGAP26, OLFM1, PYGL, LAMP5, CD99, FKBP5, KLRG1, CD79B, EMID1, RASSF2, MRC1, CNFN, PRR16, JAML, DLGAP1, GNG7, PGD, TRAT1, SH2B3, RGS10, RPS20, TCF4, CD93, MT1E, BCL11B, SYT1, TUBB4B, MPIG6B, CLCN4, UBE2C, SEL1L3, AQP3, CTSG, CCR9, KLRF1, TET2, THEMIS, CD83, ENTPD1, SPECC1, CD38
Column: mmc3.xlsx-20-Nonclassicalmon_vsNotSCs-Unnamed_1

Genes (1057): MAGI2, CA3, MICAL2, CDK1, GCA, GPR183, CD55, NCR1, PCYT1B, ADAM12, HS3ST3A1, CD99, NRGN, PYGL, SPOCK3, SYK, TKTL1, IFIT1, CD7, CCR6, SPRED1, KIR3DL1, RASSF2, DLEU7, IRF8, HLA-DMB, MAP3K7CL, SHCBP1, BCL6, LCP1, LY86, TM4SF19, CCNB1, HMMR, CNTNAP2, AQP3, IDO1, SESTD1, HIF1A, SWAP70, PELI2, PPP2R2B, SERPINB2, CDCA7, SAT1, ZFP36, PRLR, SERINC5, TNFRSF4, SYN3, CUX2, STK3, UHRF1, HLA-DQB1, SIGLEC7, GNG4, ZNF521, SLC16A12, CCR2, PDLIM1, ADAMTS17, GPAT3, NUMB, CRIP1, MPEG1, TENT5C, PTPRE, CHI3L2, KNL1, AKAP6, ENHO, PGM5, STARD13, ZNF98, DPH6, CALM1, RETN, MYC, MYBL1, SELENOP, NAMPT, ATF3, SPIB, SYTL5, DOCK4, INSL6, BCAS1, CALHM1, TBX21, TOX, S100A8, PRKCH, NFIA, PKHD1L1, UBE2T, PLPP3, DUSP1, ITSN1, PKIG, RASGEF1B, PAX5, C1orf21, CD27, ZBTB16, CENPU, CLDN11, IFI6, HMGB1, DISC1, BCL11B, KLRC4, HBD, CENPA, COLQ, CHMP4C, PPM1L, CARMIL1, SLC6A3, COL6A2, APOO, TSPAN13, PZP, CFP, ADAM28, RETREG1, UBE2C, EMP1, DAB2, COL24A1, CHST2, KCTD12, S100A9, DGKG, LYST, ITM2C, PRG2, GTSE1, GZMM, MYL9, CYTL1, DMXL2, SNX10, ZC4H2, STAT1, DPYD, CREB5, TYMP, ID2, PAM, NCOR2, APMAP, ZNF438, MACC1, PPM1E, PARM1, APBA2, SFTPB, DTHD1, HLA-DQA1, CDC42BPA, HVCN1, SGO1, RTN3, TBC1D9, GPM6A, RASSF4, BACH2, HSPD1, FCRL1, CACNA2D3, LY96, SKA3, P2RX1, ADA2, WWOX, CD22, SLC4A1, SIRPA, CAMK4, EDA, AP1S3, F13A1, GNG3, TOP2A, BICC1, CAMK1, HRH2, TGFBR3, FILIP1L, SRGAP1, BLVRB, CYP27A1, SAMSN1, GPRC5B, HRK, ST8SIA1, AGAP1, GMPR, ABHD12B, LILRA2, OLR1, AIM2, CTSD, RNASET2, AGBL4, TXN, NRG1, ILDR2, MAD2L1, IFI30, MACROD2, BTG2, CAVIN2, ETV5, EPHB1, CTTN, ABCB1, CCNE1, MYO1E, HNMT, BFSP2, CCSER1, CD163, IMMP2L, MPIG6B, RHEX, CYP1B1, CLU, ADGRA3, CENPP, BCL7A, EREG, TREML1, PTPRM, HBA2, MGST1, CARD11, GZMB, BOK, IL1R2, NKG7, CISH, GLT1D1, ST8SIA6, CD9, PLA2G7, IL7, SPC24, TPD52L1, TNFAIP6, APP, CPA6, TALDO1, NCALD, CCNB2, UBE2D1, DLGAP1, SIPA1L3, PRKCA, SMIM5, CD83, CTSH, RBP7, KLRG1, C5AR2, DIAPH3, MSANTD1, ANKRD9, UBE2J1, CDCA5, LARGE1, XIRP2, PPA1, MERTK, ZC3H12B, CTLA4, AURKA, LEF1, SLC14A1, LIMCH1, NAPSA, ADTRP, MGLL, SERPINF1, TPRG1, HIPK4, S100A10, FCN1, TMTC1, PDE3A, SMCO4, CPE, ROR1, NCF1, MS4A1, TIPE3, TPM2, ARMH1, ALDH2, PASK, VSIG4, EMP3, FMNL2, DLG2, RGS18, SCLT1, NOSIP, GIMAP7, ACY3, PLEK, FYB1, INPP5A, C19orf33, DEPDC1B, MTSS1, BIRC3, TAFA1, CXCL1, CLEC4E, MCL1, P2RX5, CCNA2, RAB11FIP1, ANK3, PMAIP1, CEP112, GADD45B, NRP1, SLC24A3, FPR1, MS4A4E, ETS1, THRB, DHFR, KIF14, TNFRSF18, LSP1, SEMA3A, RAB32, TIMP2, NCAM2, NPIPA3, MBOAT2, ARHGAP42, ITGAM, ZNF106, ARRB1, LIMK2, PPP1R9A, LRP1, LYZ, CRISPLD2, PLSCR1, JAM3, CAPG, CD3G, FHIT, PGRMC1, RFX2, PPARG, PYHIN1, GNG11, SGMS2, CLEC4A, RUSC2, SPARC, RNF212B, ABCA6, FOS, ACSM3, MCM2, TNFRSF13C, PDZK1IP1, LAP3, SNX22, AUTS2, PLEKHO1, PCLAF, STMN1, MLXIPL, AHR, WWC2, COBLL1, LILRA5, CD19, ARPC3, GZMH, IFIT3, RNF157, CKS2, DENND5B, CERS6, TMEM156, KLRD1, CLEC7A, ZFP36L1, GLCCI1, P3H2, STEAP4, MAPKAPK3, IGF2BP2, CCL4, CD38, LAIR2, MED12L, DTNA, SHTN1, CDKN1C, KCNJ10, CDA, PTGDS, IFNG, ACSL1, LMO2, ASB11, TNFSF10, JSRP1, NLGN4X, CTNND1, NFE2, CDKN3, CSF2RA, KCNQ5, NPW, MCTP2, BIK, ZMYND10, RRM2, CYBB, ADGRB3, CTSL, MELK, PRICKLE1, VCAN, KCNK10, PHEX, SNCG, SAMD12, NOVA1, APOBEC3A, RPS4Y1, SLC2A3, CCL4L2, PTCRA, FN1, CHN1, SOX5, SEL1L3, POU2F2, SPECC1, BEX3, RHOBTB3, RILPL2, IRF7, TF, IFI44L, FRMD4B, STPG2, CMTM8, CKS1B, EVI2A, HCST, LDB2, EGF, BCL11A, TXK, RBFOX2, C1QB, FANK1, LRRK2, MAL, DAPK1, IGSF3, IL13RA1, POLQ, TNFAIP2, KANK1, ZFAT, CCL3, FAM20A, ASGR1, HSP90B1, DAB1, CYSLTR1, PDGFD, FLVCR2, RBMS3, C12orf75, FABP5, HLA-DOB, CD8B, CD79A, MMRN2, DOCK3, FOSB, SNCA, DACH1, SCD5, CD93, RUFY1, AK5, KCNK13, CLIP2, LGALS2, KCNH8, SMC2, FCRL5, RAMP1, FCRL3, PIF1, LGALSL, B3GNT7, GALNTL6, ACVR2A, TMEM40, PPM1F, IRF4, RNASE6, SYNGR1, NFATC1, FBXO43, PLA2G4A, CAMK2D, TPX2, ARID3A, TNFSF13B, SH3RF3, RAB31, SUGCT, GABARAP, SIPA1L1, CCR10, CDT1, SLCO4A1, PLCL1, MATK, ARMC7, PAK1, AURKB, NEXN, NEIL1, ALCAM, IL10, ID1, DPYSL2, CPVL, TK1, PLPP5, ZNF804A, MPP1, TSHR, FOLR3, CCR7, PTPRS, PTX3, CD34, NEFL, ADIRF, TPTE2, NME1, RAC1, MYOM2, SLC2A5, GFI1B, PLEKHG1, APLP2, CSF3R, ABLIM1, GMNN, SLC7A11, DST, ATF5, GAB1, FGFBP2, S100A12, CATSPER1, KLRF1, ZNF683, KIRREL3, MEIKIN, KIFC1, PTPN13, TEX9, SERPINE1, RAD51AP1, HELLS, ANTXR2, ITGA9, IL32, LMNA, NETO1, TLE5, CCIN, PALD1, ALOX5AP, SLC4A10, SYNM, OSBP2, CYP7B1, HLA-DMA, SORCS3, FGD2, ISG15, IL3RA, DOK3, HLA-DRB1, TTC28, ELAVL4, CDCA8, CCR1, QKI, YBX3, HERC5, BASP1, MT-CYB, NMUR1, KIF23, SLC25A37, PF4, RCOR1, S100P, VAMP5, DAPP1, SAMHD1, FCER1A, PLXDC2, PF4V1, ARHGAP15, MRC1, PRAG1, AKR1C3, PDE3B, SSR4, PCBP3, ABTB2, RPL23, ITGB2, RIN2, GNLY, MCEMP1, BST1, MYO1D, CD160, ADK, ABCA1, MX1, UBASH3B, IL7R, CREB3L3, PKM, RAD51, TRAT1, CDO1, RASGRF2, KCNK7, SLC11A1, ARHGAP6, TAGLN2, AKAP19, GSTO1, GRIP1, PTK2, NCS1, SDK1, TCF7L2, SDK2, WDFY3, MT2A, KCNMA1, CD96, KIF11, SOX4, DMD, ST18, HES4, PRKN, LILRB3, SUB1, BCL2, NEGR1, SH3RF1, LTB, DUSP6, SOCS3, PDGFA, PTGER3, NID1, UBE2S, CTSW, C1QC, TIGIT, PHACTR1, PGD, RASAL2, GRN, KIF15, CDHR4, ADGRG3, NEBL, TPPP3, RTN1, CLDN4, ASCL2, RORA, GBP1, IFIT2, ADAM19, JUN, APBA1, PCNA, RASL11B, EVL, HMGB2, P2RY6, MT1E, GADD45A, CXCR4, CD302, THSD7A, MYADM, MAML2, ANPEP, FGF18, SLC44A1, SH3PXD2B, LDHB, RGS2, SDC2, ADORA1, DRD4, ST3GAL6, SYTL3, MBNL1, CMIP, ZP3, SELL, AP1S2, HBB, GNB4, NFKBIA, GPC4, TPD52, PRKAR2B, MT1G, CD4, ANKS1B, HMGB3, DSCAML1, MCM7, KLRC1, L3MBTL4, SPX, TLR4, C9orf72, PKMYT1, BLK, LAG3, IGFBP7, CSTA, CD69, MZB1, FGD1, CEP55, FANCC, SLCO4C1, C19orf84, NEDD4L, SYCP2L, COXFA4L3, ATP6V1A, JUNB, MAGI3, MND1, RNLS, MBOAT7, STRBP, PDE4D, CKB, MARCKS, IER3, C1QA, PRDM5, GASK1B, ASAH1, SCN9A, SIRPB1, MNDA, CMSS1, CREG1, JAZF1, YWHAH, MGAM, ATP8B4, DDIT4, DNAJB1, KLRB1, HBQ1, KIR2DL1, ISG20, ARHGEF28, IL2RB, MT-ND6, SLC22A15, KIFC3, GSTP1, DIAPH2, TTN, SH3BP2, SLC7A7, JAML, ACP5, FCER2, STAT4, TRPM1, PBK, IL1B, HLA-DRB5, COL4A3, NTM, SNED1, UGCG, FPR3, ANXA5, SULF2, IER2, CD14, PATJ, CLEC12A, CD247, JDP2, FRY, NCR3, LCN2, NHSL1, TFEC, QPCT, HSPA5, NAIP, ARID5B, UTS2, S100B, PHACTR2, PCSK5, LGALS3, NUF2, NRXN1, BLNK, CST7, SMIM22, CD1E, CPNE5, RGS10, CXCL8, PRR16, LPCAT2, MS4A6A, CD300E, FCGR1A, GAB2, PTGIR, RRAD, PVALB, ZNF704, MYL4, CMC1, FCRL2, PRELID1, FRMD3, OSBPL10, CNRIP1, DSC2, CDK14, ACTN1, BMP6, EGR2, ME1, RASD1, KLK1, IGSF6, TCF7, LACTB, ENKUR, GZMK, MEF2C, ETV6, LHFPL6, GZMA, PRSS57, PAPSS2, LTA4H, FRMPD3, PDE4B, HDC, FUT7, NCAM1, PRSS23, CLDN5, FLT3, PID1, CD8A, CD44, NCAPG, ARHGAP26, DNMBP, PPBP, GEN1, UST, LINGO2, HBG2, RBBP8, HMGN2, CXCL10, EPB41L4A, GINS2, NUP214, RAB13, PRDM16, GP9, LAMP5, SLC40A1, GAPT, IGLL1, CCDC88A, PNOC, EMID1, SNX9, LCN8, LRP12, RGS1, KLRC3, AFF3, ABCB9, E2F5, CEP78, FAAH2, COL26A1, MEIS1, RANBP1, CCDC50, FMN1, ASPM, SETBP1, KLF10, PTGS2, EGFL7, SGK1, ITGA2B, COL19A1, RBM47, ST6GALNAC3, SRGN, MCM4, MMD, FGL2, L1TD1, JADE3, CRTAP, PACSIN1, RNASE2, FCGR3B, CD40, NCKAP5, JAK2, RXRA, SMC6, EGR1, HLA-DQA2, CACNB4, E2F1, PLBD1, IL17RA, ICOS, CD70, TTC38, ENTPD1, LILRA4, RGS7, FKBP11, LDLRAD3, JCHAIN, CD3D, CRIP2, ALDH1A1, LDLRAD4, TBC1D8, CLEC10A, NELL2, PTAFR, EXT1, CD3E, CA2, DYSF, ACER3, RAB27B, NIBAN1, CCL5, HINT1, KIR3DL2, RUNX2, BUB1, ATP2B1, ACRBP, PTMS, SIGLEC10, ORC6, S100Z, SAMD3, NIBAN3, WDFY2, OTOF, CD79B, CCL23, TGFBI, HACD1, YES1, EPS8, MYO1F, TRIM58, CLCN4, BEX1, SPON2, BANK1, PCDH9, JUND, PTTG1, ATP11A, SPEF1, PRKCE, NAALADL2, C5AR1, TREM1, RALGPS2, DENND5A, DERL3, CD33, HOXA9, TUBB1, CMTM5, HOPX, CA8, SMPD3, EIF5AL1, UNC13C, A2M, FXYD2, BRIP1, CD36, THEMIS, HMGA1, ID3, BAZ2B, FCGR2A, SEC11C, F2R, TLE1, CXCL2, HTR7
Column: mmc3.xlsx-21-Nonclassicalmon_vsSCs-Unnamed_1

Paper: PMC12629823 (part 7 of 10)
